Paper: PMC11005742
Gene lists read by software from the paper's tables and supplementary files (Rummagene). Names were converted to human gene symbols, whatever the organism studied; row order is not kept.

Column: ADVS-11-2304842-s001.xlsx-S3-GENE
Genes (96): ADAM7, ANKS1B, ARHGAP44, ASPSCR1, BCO2, BLTP3B, BPNT2, C2orf42, CACNA2D3, CACNB2, CALM2, CCDC186, CCDC39, CELSR1, CHKA, CLEC3A, CMTR1, CNST, CYP4F22, DCUN1D5, DISC1, DYDC2, DYNC2H1, ERP44, FLRT2, GMNC, GRAMD4, GRID1, GRM8, GTF3A, GTSE1, KMT5B, KRTAP21-1, KRTAP7-1, KRTAP8-1, LCORL, LIMD2, LNX2, LRRC45, LTBP4, MAP1B, MAPK8, MARCHF6, MPPED2, MRPL43, MRPS27, MS4A2, MTIF3, MTMR11, NDUFS8, NEXN, NUMBL, OLFM3, OOSP2, ORMDL1, OSBPL10, OSGEPL1, OTUD7B, PDLIM3, PLCD4, PMS1, PRXL2A, PTGFR, PTPRK, PTS, RBPJ, RFX3, RNF8, SCFD2, SEMA4G, SF3B4, SHKBP1, SLC49A4, SLC6A15, SLF2, SORCS1, SPTBN4, SRSF6, STPG4, STRADA, STX17, TBC1D22B, TCIRG1, TIA1, TMEM26, TRMU, TSPAN14, TTC14, TTC7A, TWNK, USP47, UTP6, VAT1L, VPS45, WAPL, ZNF782
